Paper: PMC10185633
Source: Rummagene, which extracts columns of genes from supplementary tables. Genes are given as human symbols even where the study used another organism, and not in the table's order.

Column: 12015_2023_10515_MOESM3_ESM.docx-0-Gene_ID
Caption: 2A, B. Selected important downregulated DEGs in FOXA2–/– PPs are listed in Supplementary Table **3**  (DOCX 16.1 KB)
Genes (40): ADCY1, ADCY5, ARX, CD24, CHGA, CHGB, CPA1, CPA2, CPA4, DKK2, DLK1, DLL4, FEV, FOXA2, GATA4, GATA6, GCK, GLIS3, GP2, HES6, HNF1B, HNF4G, IGF2, INSM1, MNX1, NEUROD1, NEUROG3, NKX2-2, NKX6-1, NR5A2, ONECUT1, PAX4, PCSK1, PDX1, PROX1, PTF1A, RFX6, SOX9, TCF7, TCF7L2

Column: 12015_2023_Article_10515.nxml--Predicted_target_gene
Caption: to identify miRNA targets. Target prediction for the significantly upregulated DEmiRs (Log2 FC > **1**)  Upregulated miRNAs and their predicted target genes (selected) downregulated in FOXA2−/− PPs compared with WT-iPSCsCHGANKX6-1CPA2NEUROG3CPA1PAX4FEVGP2NKX2-2NEUROD1PDX1PTF1AONECUT1RFX6HES6SOX9MNX1GLIS3FOXA2PROX1HNF1BARXGATA6TCF7L2
Genes (24): ARX, CHGA, CPA1, CPA2, FEV, FOXA2, GATA6, GLIS3, GP2, HES6, HNF1B, MNX1, NEUROD1, NEUROG3, NKX2-2, NKX6-1, ONECUT1, PAX4, PDX1, PROX1, PTF1A, RFX6, SOX9, TCF7L2

Column: 12015_2023_10515_MOESM2_ESM.docx-0-Gene
Caption: GAPDH was used as an endogenous control (primer details are listed in Supplementary Table **2**)  (DOCX 16.2 KB)
Genes (28): APOA2, ARX, CPA1, CPA2, FEV, FOXA2, GAPDH, GATA4, GATA6, GLIS3, HES6, HNF1B, INSM1, MNX1, NEUROD1, NEUROG3, NKX2-2, NKX6-1, ONECUT1, PAX4, PAX6, PDX1, PROX1, PTF1A, RFX6, SLC2A2, SOX9, TCF7L2

Column: 12015_2023_10515_MOESM4_ESM.docx-0-Gene_ID
Caption: results, the mRNA expression of pancreatic and endocrine progenitor TFs including SOX9, ONECUT1, HNF1B, GATA**4**  (DOCX 16.0 KB)
Genes (36): ABCA1, ABCA7, ABCC2, ABCG5, ABCG8, ALDOB, ANXA1, APOA1, APOA2, APOA4, APOA5, APOB, APOC1, APOC2, APOE, APOH, APOL6, APOM, ARG1, BMP2, CEBPA, DPP4, DPPA2, DPPA3, EGF, GCGR, GCKR, HKDC1, KLF8, PCK1, SLC16A1, SLC2A3, SLC3A2, WNT10B, WNT11, WNT5A
